Gene lists read by software from the paper's tables and supplementary files (Rummagene). Names were converted to human gene symbols, whatever the organism studied; row order is not kept.

Genes (6): CD14, IL7R, PDCD1, HAVCR2, CD4, CD19
Column: NIHMS2171184-supplement-Supplementary_data.pdf-10-Unnamed_0; ART-78-1878-s003.pdf-10-Unnamed_0

Paper: PMC13186609
